Source: Rummagene, which extracts columns of genes from supplementary tables. Genes are given as human symbols even where the study used another organism, and not in the table's order.

Genes (5): GPR18, GPR55, TRPA1, TRPM8, TRPV2
Column: fimmu-12-631233.nxml--Receptor
Caption: (TRP), which we present in further detail in the following two sections and in **Table 1**  Cannabinoids receptorsCB1 and CB2GPR18GPR55TRPV2TRPA1TRPM8

Paper: PMC7907157
